Paper: PMC3650102
Source: Rummagene, which extracts columns of genes from supplementary tables. Genes are given as human symbols even where the study used another organism, and not in the table's order.

Column: v1.xml-Table_2-Unnamed_0
Genes (8): ABCB1 CYP2C8 ERCC1 ERCC2 HGF IL18 PRKACB VHL
